Source: Rummagene, which extracts columns of genes from supplementary tables. Genes are given as human symbols even where the study used another organism, and not in the table's order.

Genes (127): ANXA9, APOBEC3G, ARHGEF7, ARL4C, ASPH, ATM, ATXN10, BCKDHB, CALM1, CCDC116, CD47, CD99, CHST2, CKAP2, COA1, COX18, CPEB4, CTDSPL2, CTSW, CYP1B1, CYTH4, DDHD1, DENND4C, DGLUCY, DICER1, DOK3, DVL3, DYRK2, DYSF, EIF3H, ERG28, FBXO21, FBXO3, FCAR, FCRL1, FCRL6, FGF3, FGFBP2, FMO1, GLUD2, GNPTAB, GOT2, GPALPP1, GTF3A, GZMB, HDIP1, HOPX, HOXD11, HYPK, IL17RA, IL2RB, IL6R, INVS, JAML, KCNJ2, KCTD8, KLRB1, KLRD1, KLRK1, KTN1, LRRC4, MAP4K4, MAPK14, MBNL1, MCTP2, MEFV, MOS, MTSS1, MYH9, NAPG, NCALD, NECTIN1, NFAM1, NFATC2, NFIX, NMUR1, NOL7, NRBF2, NUP42, OSTM1, OTUD5, PADI2, PAPPA2, PGLYRP1, PHF21A, PLAAT4, PLEKHO2, PRAM1, PRF1, PRKCH, PRR5L, PTPN4, RAB3D, RAP2B, RASGRP1, RNASEH2C, RNF145, RORA, RUNX3, RXRA, S1PR1, SH2D1B, SH2D2A, SIGLEC5, SKAP1, SLC25A32, SLC35F5, SLITRK1, SMARCE1, SNRPD3, SORL1, SP4, SPATA9, SPCS3, SRSF2, SSH2, STAT3, STRN4, TBX21, TGFBR3, THEM4, TLCD5, TMED10, TMEM64, TNFRSF10C, VEZT, ZNF562
Column: Data_Sheet_4.xlsx-NESDA-Gene
Caption: homodimerization activity (p = 4.85E-08) was the top term in the molecular function category (**Supplementary Table S4**)  Click here for additional data file

Genes (157): ABLIM1, ADM, AGTRAP, AP3M2, ARHGEF9, ASGR2, ASXL1, ATG7, ATP8B2, BAZ1B, BCL11B, BPI, BRI3, CAMP, CAPG, CARD6, CBFA2T2, CBY1, CD200R1, CD247, CD96, CEACAM6, CEACAM8, CEBPA, CEP95, CFAP36, CHIT1, CKLF, CLEC4A, CPNE2, CRISP3, CTSH, CYSTM1, DCC, DDX27, DEFA4, DYNC2H1, EEIG1, EFCAB14, ELANE, EML4, EP400, EPHA4, EPM2AIP1, ERMP1, FBXO32, FNBP4, GABARAP, GALE, GALNT12, GDE1, GNG5, GPR84, GSTO1, H1-5, H2BC12, HK3, HP, IL17RC, IMPDH1, KLHL4, KLRC4, KMT2A, LCN2, LETM1, LGALS1, LPAR5, LRRC39, MACF1, MAP2K6, MAPK14, MCEMP1, MCU, MGST1, MKNK1, MMP8, MMP9, MORC4, MTSS1, MXD3, NAA38, NAIP, NEMP1, NFATC2, NFATC3, NOL8, NOL9, NRG1, OLFM4, OSBP, OXNAD1, P2RY8, PARD6A, PCOLCE2, PDCD7, PELO, PGLYRP1, PIK3R1, PLEKHN1, PLIN3, POU6F1, PREX2, PRKCH, PRKCQ, PSMB3, PYCARD, QRICH1, RAB32, REPS1, RETN, RNASE1, RNASE2, RNASE3, ROPN1L, RPL22, RTF2, RTTN, S100A12, S100A6, S100A8, S100A9, SAMD3, SFN, SLC66A2, SLC7A6, SLC7A6OS, SLPI, SMAD3, SRSF5, SRSF6, ST6GAL1, STAT4, SULT1B1, SV2B, SYNRG, TBCC, TBP, TCF7, TDRD9, TENT4A, TFEB, THOC1, TIAM1, TLR5, TMEM120A, TP53I3, TRIB2, TSEN34, TSPO, TWF2, TXN, USP13, USP47, ZBTB4, ZDHHC12, ZNF789, ZSCAN22
Column: Data_Sheet_4.xlsx-GSK-HiTDIP_and_Janssen-BRC-Symbol
Caption: homodimerization activity (p = 4.85E-08) was the top term in the molecular function category (**Supplementary Table S4**)  Click here for additional data file

Genes (17): FOXP3, GAPDH, GATA3, IL2, IL4, IL6, IL6R, MAPK14, NFATC2, RORA, RUNX1, RXRA, SMAD2, STAT1, STAT3, STAT6, TBX21
Column: Data_Sheet_1.xlsx-Table_S1_Primer-Table_S1_Primer_sequences_for_quantitative_real-time_polymerase_chain_reaction_qRT-PCR
Caption: reduce the effect of the small sample size. The primers used are shown in **Supplementary Table S1**  Click here for additional data file

Paper: PMC9017773
